Paper: PMC4029821
Source: Rummagene, which extracts columns of genes from supplementary tables. Genes are given as human symbols even where the study used another organism, and not in the table's order.

Column: pone.0097997.s001.xlsx-974_genes-ID
Caption: altered the expression of 47 genes, whereas DEX altered the expression of 590 genes (**Table S1**)  Annotation of Genes in Venn diagram shown in Figure 2 . (XLSX)  Click here for additional data file
Genes (852): EIF4G1 STX3 DHX32 KLF4 SLC4A7 TENM4 AGRN P3H2 POLR3GL CTSB PLOD2 PRICKLE2 PSAT1 ETV6 GCNT3 RHEB EFHD2 DENR GALNT5 FNBP1 SVBP CXCL8 APPL2 UBXN4 SLCO2B1 PI3 DPYSL2 SLC71A2 FDX2 CRY1 DDX50 PLK2 PLD1 POPDC3 CYB5R1 SHMT1 MRPL18 YPEL5 RHOA KLHL13 SQOR TUBA4A SLC31A2 VASN ANTXR2 ENOSF1 WWTR1 CPQ SLPI FGFRL1 ACOT4 RAD51AP1 ATG3 RMI1 SLC26A2 RABEPK SIDT2 ARHGAP17 GLIPR2 ITGB8 ZCWPW1 ACTR3 ZC3H8 FGD6 EIF2AK4 SDF2L1 CCDC50 HMMR HLA-G TENT5A FOXA1 LIAS IL1R2 EDAR HOXB5 RAB5B ATP6V0A1 RAP1GAP IL17C CTHRC1 NQO1 MBP CLIP1 DSCC1 MCEE ATOX1 TSC22D3 ZBTB4 MT1G SLC12A2 PARP1 RPL19 TMSB4X ADAMTS9 CD68 F3 CDS1 PTGS2 MAP1LC3A PARL CDK5RAP1 FBXO2 KPNA3 RAN ZHX3 SERPINB7 MCM4 PTOV1 RFC4 CST3 TAFA3 IFI27L2 ADCK2 TM4SF1 NSMCE4A DDA1 ASPH A4GALT ZNF827 TACC2 CAVIN1 SCNN1A AMMECR1 ACADVL MARCHF3 MLLT11 SAA1 TRNP1 ILK TMEM139 TSPAN9 LTB NDUFAF2 CES1 STAT4 NAV2 SPNS2 INSIG1 SCRN1 KATNA1 AKR1C3 LPXN ABI1 FAM167A IL10RB TRIML2 MRPS15 FAM133B EIF4G3 LIPG TMEM154 SLC7A6 DOCK2 PCNA OIP5 TXNDC17 DENND10 LAMA5 FBXL18 ATP2C1 GLRX KRT7 RGS20 DEK MED8 ATXN1 ENTR1 TADA1 HMGCS1 FAM43A ISOC1 CALHM6 NKIRAS1 PDCL3 TXNRD2 POLE3 LRRN4 UGT2B10 TAGLN RASA1 VEGFC PTPRE STOM PAX8 KYNU ORC5 DUSP23 PPP1R14C PLAUR PEX11B HAUS7 MMP1 TDRD7 TMEM79 FBL MACF1 REC8 SOX4 TEAD4 GLCE KRT6A TNFRSF21 NFKBIZ GSTM1 HS3ST2 SMAGP PIM2 TPBG SAA2 MUC1 NR4A2 SRM PFKFB3 BCL2L1 ANP32B SKAP1 AVPI1 TMEM132A GADD45B FTH1 MATN2 TGFBR2 H2AC18 OVOL2 USP1 HLA-A IER3 CEP41 COL13A1 ITGB1BP1 MT1F TPM1 CCND1 LZTR1 EXOSC7 DAW1 ZMYND19 ATG7 TGFA KRT19 HINT2 CA3 AFAP1 MT1A CYP4F11 HELLS CLINT1 PRSS23 OXR1 FAM24B OXCT2 CNN2 PKM PANX2 KCNK3 UBE2E1 TRNT1 UBA6 NTM SLIT2 RPS6KA2 FRMD6 ZNHIT6 TRAPPC1 FKBP5 F2RL1 PLD3 PPM1B NOLC1 CDH6 PPARG SPHK2 YAP1 MMP10 SLMAP MAGED1 FN3KRP IL1A ADRA1B CCNA2 GART UGT2B17 MARCHF4 RAB24 SFXN4 SLC25A19 IMPA2 CDK4 ENC1 CSF2 VNN1 DNER DKC1 LCN2 FOXC1 SCRIB TSEN2 CDCA7 PRMT3 DDIT4L SH3RF1 SPARC FST HBEGF ABR GPSM1 IMP4 RBM47 CEBPD H2AC20 TIMM23 DSTYK TSPAN13 CDH2 ZYX CDKN1C CD69 WNT7A GINS2 UGT2B7 HSPB1 RNF115 NHS EBI3 OAF STRIP2 MAFF SH2D5 GPT2 TLE4 FUCA1 ADCY3 DLL3 ELAPOR1 INSIG2 MAOA SPON1 PTPRK NMT2 SLC2A1 RBBP8 GET1 SEMA3C PLD5 YEATS2 ZSCAN31 IL23A BMP4 CYB5A NFKBIE BASP1 PIGP MUC16 STN1 CCND2 ZNF669 TMEM200A LTBP4 SEPHS1 FOXQ1 S100A9 GMDS POLE2 PTGER2 STK24 LDOC1 MYH9 NDUFAF7 GRK5 GPD1L ITGA3 CDH5 APEX1 CGN CFTR MRPL51 LOX ARL6IP5 RPUSD3 CLDN3 VARS1 CAV2 CREG1 MALL DBNDD2 CAMK2N1 GLIS3 MPZL2 KRT80 SNX16 CTSV CPD PSMG1 TTPAL BRPF3 PCSK9 CXCL6 LSM2 OXTR LMNB2 HIGD2A GAL FEZ1 WWP1 LACTB2 LTBR ADAP1 PLA2G2D CA12 EPSTI1 SLBP SKP1 ZFP42 COLGALT1 TMEM97 ZFP36L1 VCAN BLOC1S6 UBIAD1 GBP2 IL1B CXCL5 PDSS1 SF3B4 TMEM209 UBASH3B CLCF1 CAVIN3 SHROOM2 LRP5 SOD2 NUDT14 MELTF SNAPC1 PRCP DPY19L1 RPA2 PEX19 EEF1B2 PERP CLCC1 NIBAN2 DUS3L SHISA2 MAP2K1 TPRA1 TUG1 BIK DENND5A PFKM IDS DUSP1 LAMA4 ZNF274 WDR54 E2F2 IDO1 MTERF3 CD44 ZSWIM4 ACTN4 PDLIM7 BNIP3L PRPSAP1 WFS1 TRAM2 FGF2 LHX6 SEMA3A NGLY1 CCN1 EEF1E1 CST6 NRCAM CREB5 RPP40 ZMIZ1 SIGMAR1 CRELD2 RHBDF1 DCDC2 DKK3 CCDC51 CHST7 SLC25A24 GFRA1 CDH1 TMOD1 DDX56 RBBP7 OSGIN1 OPLAH CCDC86 TMEM42 DCAF12L1 SOCS2 PLIN5 RNMT RCL1 TRIM2 NFE2L3 NTNG1 TJP2 IGFBP4 CX3CL1 MAL NUMB HMGA1 ZNF358 TEX264 MRPL24 COQ2 KLF6 MXD4 ECI1 IGDCC4 RNASEH2A PARD6A SERPINE1 PKIA MYC ATP1B1 REPS2 IFNGR2 RHOQ PRDM8 GAD1 CYGB CEP55 SET IRAK3 GJB2 KCNS1 MPRIP AJUBA CCN2 CEBPB RAB2B LXN ATP9A MSRB1 PRAG1 ATP5ME ACAT2 LMNA WDR26 PPP2R2A PAPSS2 ZDHHC7 SERPINE2 BRI3BP MERTK SUSD6 KLHL2 KCNIP3 XBP1 MEOX1 JADE2 E2F7 MTSS1 SLCO2A1 ATP2A2 UVRAG HEXB GMFB TRA2B STAT1 EXO1 OCRL FAF1 SPRY2 CYP1B1 SLC7A7 PRKAG2 TRIM4 QPCT DSE IL11 MYO1B CES2 NID2 ADAMTS1 TXNIP CTXN1 SETD3 NXT1 MKNK2 TNS3 SAP30 LARP6 PLA2G4C TFIP11 PDCD4 CHEK1 NNMT SLC22A4 SYTL2 VKORC1L1 CSTF2 HPRT1 MYL6B IL6 NABP1 EXD2 PLEKHA1 TNFRSF19 TNFRSF11B MGST2 GCA AXL SRSF4 DYSF ACTB NR2F2 PON2 COL7A1 EIF5A2 AKTIP IFI27 ABHD5 LARP1B CCNB2 TCN1 ST6GAL1 FOXO1 ADGRG1 VEGFA SMAP2 KLF9 SIK3 PSME4 GOT1 ABCA1 CHIC2 IFNGR1 QPRT SERPINA1 AFAP1L2 LACTB FUT8 CSRNP1 SP4 HPS1 TENT5B MGAT3 SCML1 PRKCH ANXA2 SPATS2 IL27RA ZDHHC6 DYNC1LI2 MT1E TCFL5 CRABP2 CD59 JUP ZNF250 TFRC DKK1 MAMDC2 NT5C2 NKX3-1 ALS2 TMEM43 SERTAD2 PLAAT4 LAMP3 CDC45 TTC32 NOP16 NCF2 UCHL5 CCNQ BIRC3 DAPP1 TUBB3 NELFB BTF3L4 SGPP2 OSGIN2 GLIPR1 TMEM106A PRRG1 ZHX2 TRIM8 TSKU CIB1 LYRM1 LIMCH1 BRSK1 PTPN20 HBP1 EFEMP2 HPCAL1 JMY TSPAN12 KCTD3 NEDD9 NGF MPC1 EVA1A CCL20 EXOSC8 CYP27B1 PRICKLE1 COCH SLC1A3 ADGRF1 CFLAR ACAT1 UGP2 POLR1E ANKRA2 MYOF PHB2 BEND7 ACD VARS2 CDR2L RFNG FRMD4A KRT8 ALDH7A1 EFNB2 LIMS1 TFPI2 ZNF223 CMIP RRS1 PLAU MCM7 CYP4B1 CYP2E1 MND1 TBC1D2 EFNA1 FTL ERGIC1 PTGER4 MDH2 NPRL2 NPFFR2 HSF2BP PEMT NCEH1 DCBLD2 EZH2 TOMM40 PON3 SKIC8 ZNF165 KLF5 CCDC24 CBX6 NR3C2 SLC4A5 RAB38 ERCC1 IL13RA2 ACSL5 DMBT1 SPOCK1 CDK5RAP3 CYB5R2 TEAD2 DENND11 HACD4 CARD11 HKDC1 SAT1 H2BC5 ACSL1 PEDS1 CACNG6 HSD17B4 TMEM237 CDH13 BSCL2 MRM3 ISL1 GBP4 ORMDL1 BATF3 KAT2A CRYZ ACSL3 CXCL2 SEZ6L2 FRAT2 B4GALNT1 SPOCK2 EBAG9 EDN1 EMP1 TMBIM4 TNF RIF1 EPS15L1 SFTA2 CAP2 COMMD8 SAMD9 NUDCD2 HNRNPDL GLE1 ARG2 MAPK6 UGT2B11 ITGB5 LAMP2 MOB3C YEATS4 FBXO5 TRAF1 MYADM HACD2 UBE2H BCAR3 RWDD1 TMPRSS2 GDI1 QSOX1 IL36G COL8A1 FAM107B AMY1A LRRC41 FSTL3 ITGA5 CHCHD4 DUSP5 FAM171A1 HMGB2 NCK2 RAB17 CENPA TGFBI RND1 BCL6 ATP1A1 TXNRD1 CTDSPL SYNJ2BP KRT17 SLC37A4 DBN1 UBXN6 CARD10 FSTL1 NIFK FHL2
